Paper: PMC6289468
Source: Rummagene, which extracts columns of genes from supplementary tables. Genes are given as human symbols even where the study used another organism, and not in the table's order.

Column: pgen.1007802.s010.xlsx-Table_S6-Unnamed_7; pgen.1007802.s010.xlsx-Table_S6-Unnamed_8
Caption: coding genes in the NAT/protein-coding gene pairs from the heatmap (Fig 1F). Please see **S6 Table**  List of cancer-associated genes.(XLSX)  Click here for additional data file
Genes (28): ID4 TNFRSF10A LIF CD248 HLF HMGA2 SLC2A9 SNAI3 P3H2 MAFG FLNB GAS6 CD82 NEBL THBS1 CYLD FOXC2 ELK3 ICAM1 LOXL4 RFX5 FDPS PDCD4 ALDH1A3 TP73 TM4SF1 INHBA KRT7

Column: pgen.1007802.s008.xlsx-Table_S4-Unnamed_7; pgen.1007802.s008.xlsx-Table_S4-Unnamed_8
Caption: NATs and their sense protein coding genes showed >2-fold change in expression (S3 and **S4**)  Deregulated NAT-PC (protein coding) gene pairs in M4 compared to M1.(XLSX)  Click here for additional data file
Genes (99): NEURL1B LSS SLC35F3 SNCAIP LRP4 TM4SF19 IL20RB FBP2 SLC25A18 ALDH1A3 IL12A SPTBN5 SMIM22 LRATD2 RFX5 FABP5 MAFG HOXB2 FMNL1 PDCD4 HKDC1 MYH14 DNAJC27 HMGA2 KRT7 DUSP8 BTBD2 HOXC6 MYO5B NEBL TNFRSF10A TSHZ2 EDIL3 GZMB TM4SF1 STRA6 BDKRB1 THBS1 ARNT2 SNED1 FAM13A SNAI3 CYYR1 LRP8 DYNLRB2 SYT15 B4GALT6 PER3 SLC37A1 PRUNE2 TP73 EFHD1 CA3 ZBED3 IFITM2 INHBA HSD17B12 FLNB POPDC1 PDE4C LIF CYFIP2 BCAN FDPS MUC12 TFAP2E RAP1GAP2 P3H2 CD82 CLDN14 ICAM1 CD248 TRPM2 DSC1 EIF2AK3 HCN2 LOXL4 CAVIN2 SLCO2B1 ADAD2 CYLD DHRS13 CD68 CARD14 CYP1B1 PGCKA1 FOXC2 ID4 ZNF32 HLF PDE7B ELK3 PRSS23 IGFN1 ZNF629 SLC8A1 SLC2A9 GAS6 HMGCS1
